Paper: PMC12595775
Gene lists read by software from the paper's tables and supplementary files (Rummagene). Names were converted to human gene symbols, whatever the organism studied; row order is not kept.

Column: 12879_2025_Article_11920.nxml-Table_2-Case
Genes (8): C5 C7 C2 C9 C6 C3 C4A C12orf57
